Paper: PMC8750004
Source: Rummagene, which extracts columns of genes from supplementary tables. Genes are given as human symbols even where the study used another organism, and not in the table's order.

Column: cells-11-00150.nxml--Unnamed_0
Caption: pathogenic mutation that was present in more than one sample (patients #0094 and #0134). **Table 2**  All variants detected during the serial transplantation of KMT2A-positive primary samplesGeneAPC050ATMBRAFCSF1R13EGFR48ERBB4100FBXW7FGFR349FLT3HRASIDH1JAK3KDRKITKRAS6METNRASPDGFRAPIK3CARETSMAD4STK11TP5398
Genes (23): APC, ATM, BRAF, CSF1R, EGFR, ERBB4, FBXW7, FGFR3, FLT3, HRAS, IDH1, JAK3, KDR, KIT, KRAS, MET, NRAS, PDGFRA, PIK3CA, RET, SMAD4, STK11, TP53
